Source: Rummagene, which extracts columns of genes from supplementary tables. Genes are given as human symbols even where the study used another organism, and not in the table's order.

Genes (413): SLC9A1 SIAH2 MESP1 COL18A1 KLHL24 PTP4A1 SALL4 IL24 SGK3 AJUBA MBNL2 BTG1 C1QTNF1 PPP2R2C RPRM CASP7 LITAF IFRD1 PRKCE MOCS2 S1PR3 KITLG VWF RAPGEFL1 PRUNE2 ID3 RASGRP1 BCL9L CCNC TP53INP1 CACNA1I ANO6 AFF1 CHAC2 GREB1 IGSF3 KRT80 THOC5 HBP1 SFXN2 CXCL12 BRIX1 NEDD4L SNX24 UGCG ADIPOR2 PTGES FHL2 NUAK1 ZNF185 ABCA3 TSC22D1 PCDH7 MAP6D1 NEIL2 WFS1 IGFBP4 C1QTNF6 PCED1B TRERF1 GDF15 ADAMTSL5 NUCKS1 DCP2 SHISA2 HLTF ZDHHC7 RLN2 GPHRB SYTL2 LRG1 TFPI SLC25A19 STARD10 PLEKHF1 TRAM2 BCL2 ABAT ZNF703 NOP16 TACC1 KLHDC8B TBC1D9 HERC5 ZMIZ1 PMAIP1 PODXL ZCCHC17 PGR FGFBP2 FCMR ALDH1A3 TRPS1 ALG3 PEX11A PCDH19 DUSP5 CDC25A EGR3 PTPN13 ZNF385B CXXC5 TUBA3D NR5A2 TXNRD1 AMMECR1 PAK4 DSC2 XBP1 TGIF2 MLPH WWC1 AMOT PLCD3 MSMB ATXN1 SH3BP4 SOX3 TUBA3C CCDC110 INSIG2 MXD4 SFXN1 VASN CERK EPB41L5 LRFN5 PKIB NXNL2 UNC119 SEMA3B ASCL1 NHERF1 ERBB2 SPRY1 PIK3R1 RBBP8 RUNX1 CDKN2B SGK1 EFEMP1 TIPIN FGD3 EEIG1 CELSR2 FOXC1 SLC25A42 CCND1 TRIM8 HMBS SLC26A2 ZNF467 OPN3 NBPF1 SERPINA3 DCAF4 RBMS1 FAM20C RERG BRINP2 PARP9 GAR1 LRRN2 AXIN1 OLFML3 MSI2 JAK1 MED13L RET MYADM AP1B1 RNF144B CMYA5 CYP1B1 RRP12 CYP1A2 PGLYRP2 OLFM1 IL17RB VPS37A KCNK5 SLC25A24 RRS1 ELOVL2 B4GALT1 GFOD1 PPM1K SUSD3 ST8SIA4 RFX5 KRT13 NPY5R TANC2 RCL1 SCNN1G ARMCX6 SMTNL2 NYNRIN RARA GPR68 OSGIN1 PSMC4 DDX10 SMAD6 EFNA1 EPHB4 SIDT2 TUBA3E JAK2 NRP1 PPFIBP2 HAUS1 UST CCN2 APOA1 ECE2 SULT2B1 TUBB2B PDLIM3 GPHRA RHOBTB1 MAG LMO3 MCM7 CCNG2 IL20 KCNK6 HPS3 BAZ2B HCAR1 KHNYN SLC22A5 MANEAL ID2 ST6GAL1 PRAG1 MSMO1 PARD6B CGN CD59 KIAA0513 KCTD6 RNF43 TCP1 KCNF1 GRHL3 CDC50A SMAD3 VTCN1 MAX ARID5B SLC16A9 CUEDC1 CYP24A1 SLC3A2 DNMT3B ADORA1 TFG TBXA2R AMZ1 CA12 PMP22 INHBB ARHGAP32 DDIT4 SPINK4 SACK1B LONRF2 PCDH10 ENC1 ITPK1 OSTF1 SLITRK4 FAM86B1 FDFT1 PLIN4 GAB2 ALDH3B1 APPL2 PDZK1 ECE1 RETREG1 CNKSR3 PHACTR2 KRT81 ATP7B ADCY9 MYEOV ARL4A PFKFB3 HPDL CSRNP1 SPDEF RGS10 SYT12 TLN2 CEBPB ADGRG6 DOK7 DEGS1 HOXC13 TPBG MICB TFF1 NKD2 SCNN1A MARS2 LIMA1 DYRK3 NXT1 FARP1 GPER1 OSBPL10 AKIRIN2 SERPINE2 SPATS2L ID1 MMD RASD1 SSBP2 SVIL FAM107B FJX1 SPOCD1 SPIRE2 TMEM45B DIP2C PAWR GPATCH4 BCL11B AFAP1L2 SLC25A25 CCNP RAB30 DEPTOR THBS1 ACOT4 MYO1B SLC2A1 SLC47A1 DHRS3 MPPED2 SEMA3G ANKRD33 TNFRSF11B LRRC49 ADCY6 FBXL18 FKBP4 NR2F1 RHOD FOXN3 NFIB TSPAN5 GRAMD2B NT5DC3 TSKU ACOX2 FRMD8 NRIP1 RBM24 ISG20 FOS EPOR MBOAT1 MYC A4GALT TRAFD1 GRB7 IRS1 TNFRSF19 DEGS2 PGM5 ZNF217 RTL5 HSPB8 TPD52L1 LRIG1 MYBL1 SLC12A2 RAB31 ARTN CYP4F22 RHOBTB3 MYB DRAM1 FBXO2 RERE ABCC5 ACAA2 ST3GAL1 SYNPO2L STC2 MREG PSMC3IP PLS1 BMF NIP7 BRINP3 MAPT CYP1A1 TH CDCA7 NCOR2 ASB13 ARC CISH GAD1 ARHGEF3 TM4SF1 OGFOD1 NFKBIB AMD1
Column: supp_gkv825_nar-00353-x-2015-File015.xls-SIG_1_5_5_0e-02_E2_vs_EtOH-TargetID; supp_gkv825_nar-00353-x-2015-File015.xls-SIG_1_5_5_0e-02_E2_vs_EtOH-ILMN_GENE
Caption: SUPPLEMENTARY DATA

Genes (425): STC2 PTGES CASP7 SMTNL2 MLPH FKBP4 TRAFD1 HCAR1 HBP1 DUSP5 NYNRIN THBS1 TNFRSF19 DDIT4 CXXC5 FOS GPHRA RHOBTB3 ST6GAL1 PIK3R1 ALDH3B1 PHACTR2 TP53INP1 BCL9L AFAP1L2 NR2F1 RCL1 ID3 PEX11A SH3BP4 SALL4 MXD4 PTPN13 RAB31 ARHGAP32 MAX ARL4A MAPT PCED1B ASB13 MYB DCP2 TSKU IL24 SPOCD1 PLS1 SNX24 LRRC49 SYNPO2L DDX10 ARHGEF3 MANEAL SEMA3B PARP9 PCDH7 CXCL12 SERPINE2 CCNP NRP1 DOK7 PGR TNFRSF11B CYP1B1 RRS1 AMD1 OLFML3 SPIRE2 FJX1 SPRY1 SLC25A42 AMZ1 SPDEF CDC50A FGD3 FGFBP2 ELOVL2 MAG S1PR3 MBNL2 PRAG1 MYC WFS1 ECE2 EEIG1 NOP16 APOA1 PTP4A1 UNC119 FBXO2 CELSR2 TRPS1 C1QTNF1 ITPK1 FDFT1 ACAA2 IGSF3 PAWR CLMB TPBG CCN2 VWF SLC12A2 ALG3 ZNF385B SGK1 ADCY6 TSC22D1 PGLYRP2 WWC1 SIDT2 ANKRD33 HERC5 ADCY9 PODXL PAK4 MMD RAPGEFL1 FAM107B TRIM8 TXNRD1 JAK2 FCMR PCDH10 LRG1 EPB41L5 HAUS1 GPHRB EGR3 CUEDC1 TGIF2 NPY5R SULT2B1 ENC1 PMP22 TMEM45B KCNF1 NR5A2 KITLG XBP1 ADAMTSL5 TBC1D9 ABCC5 SLITRK4 ZNF467 ST3GAL1 RHOD VPS37A TUBA3E GPER1 NEDD4L ZNF217 ECE1 PDZK1 FBXL18 ZNF703 TCP1 A4GALT DEGS2 CCNC SERPINA3 INSYN1 PLIN4 SACK1B GREB1 SUSD3 HMBS KHNYN IGFBP4 SLC25A25 ARID5B CDC25A C1QTNF6 FRMD8 NUCKS1 PRUNE2 MESP1 ZCCHC17 ID1 ANO6 ASCL1 MICB CCM2L RGS10 CCND1 AJUBA BRIX1 CMYA5 KRT80 ACOT4 HPS3 IRF2BPL MARS2 EFEMP1 IL20 RPRM CCDC110 SYT12 SLC22A23 KCNK6 AP1B1 LRIG1 CDCA7 MAP6D1 IL17RB SMAD6 BRINP2 FOXC1 COA7 PDLIM3 SLC35F6 TSPAN5 MSMB ADORA1 HOXC13 RFX5 AMMECR1 ID2 RASD1 NT5DC3 PGM5 ISG20 OSBPL10 AFF1 BAZ2B TBXA2R CEBPB RERE KRT13 SLC22A5 PPM1K UGCG GPR68 THOC5 SHISA2 AXIN1 SCNN1G ZDHHC7 TRERF1 CYP4F22 CDKN2B SGK3 GAB2 CSRNP1 FAM86B1 NXNL2 OGFOD1 MCM7 TFF1 GDF15 EFNA1 HPDL NBPF1 MYO1B KRT81 NXT1 SIAH2 DCAF4 CA12 RTL5 PKIB ALDH1A3 SLC25A24 OSTF1 DRAM1 RBM24 SFXN1 IFRD1 FAM20C SLC9A1 SVIL MYEOV OLFM1 GRB7 NIP7 RRP12 SOX3 SPTSSB RLN2 KIAA0513 JAK1 PARD6B LONRF2 VASN OPN3 NKD2 DEGS1 OSGIN1 NHERF1 RET DYRK3 RERG CHAC2 RNF43 MYBL1 SLC47A1 CYP24A1 SFXN2 DHRS3 SSBP2 RETREG1 TACC1 RBMS1 PMAIP1 CGN CD59 ADIPOR2 CYP1A1 ZNF185 CYP1A2 SLC16A9 LIMA1 CCNG2 SLC26A2 INSIG2 KCTD6 TH MOCS2 TM4SF1 GAR1 TFG BCL11B GRHL3 GPATCH4 STARD10 MBOAT1 KLHDC8B TRAM2 SPATS2L ST8SIA4 C6orf141 FHL2 CERK ADGRG6 PPFIBP2 BRINP3 RUNX1 LRFN5 ZMIZ1 ARMCX6 ABCA3 CISH GRAMD2B INHBB PSMC4 RAB30 PSMC3IP NFIB PLEKHF1 MYADM TANC2 TUBB2B NUAK1 ATP7B ARC GFOD1 MREG SEMA3G BMF LITAF MED13L DEPTOR EPHB4 SCNN1A NMRK1 ERBB2 PFKFB3 COL18A1 MSMO1 SLC25A19 HSPB8 SYTL2 TLN2 DIP2C KLHL24 SLC2A1 ARTN HILPDA TIPIN BCL2 PLCD3 RNF144B HLTF SMAD3 UST TPD52L1 CNKSR3 PRKCE ACOX2 DENND1B ABAT VTCN1 BTG1 PPP2R2C FOXN3 NRIP1 MPPED2 TUBA3C RBBP8 AMOT TUBA3D APPL2 IRS1 CACNA1I NCOR2 SLC3A2 SPINK4 TFPI GAD1 ATXN1 KCNK5 PCDH19 B4GALT1 EPOR RHOBTB1 MSI2 DSC2 FARP1 LRRN2 NFKBIB NEIL2 LMO3 RARA RASGRP1 AKIRIN2 DNMT3B
Column: supp_gkv825_nar-00353-x-2015-File015.xls-SIG_1_5_5_0e-02_E2_vs_EtOH-SYMBOL
Caption: SUPPLEMENTARY DATA

Paper: PMC4787790
